Paper: PMC11907465 (part 3 of 5)
Gene lists read by software from the paper's tables and supplementary files (Rummagene). Names were converted to human gene symbols, whatever the organism studied; row order is not kept.

Column: mmc4.xls-D-Unnamed_7
Genes (420): CD200R1 C11orf21 ADGRE1 CNTF ATP6V0D2 BMP3 CAVIN2 ICAM3 OXCT2 AIG1 CETP OLAH KLRC4 SFTPD CNFN SLC4A1 LYPD2 CD244 FUCA1 RPL34 CFD LGALS4 SLC26A3 GCLC HTR3A RPL31 ABCC4 ADGRG6 PLD4 TCL1A SLC24A2 CEACAM1 CST3 DEFA4 SLC51B MMP28 CPVL TTLL11 SLC36A3 KLF12 SLC5A10 FSBP FCER2 AARD PLAC8 FAM117B FAM151A ADCY5 HRCT1 MPZL2 AKAP19 RSPH10B GFRA2 IGF1 ASCL1 CDHR5 VPREB3 CD163L1 CD1D SCNN1G ABCA9 PAPPA SMAD3 RAB39B GUCA2A FAM178B CDH13 EFCAB9 LINGO4 SPNS3 VIPR1 KRT12 RPS17 CTTNBP2 SELL NUPR2 PCK1 PLEKHG5 MAP4K1 P2RY10 SERHL2 OR51B5 BATF3 RPL36A S100A12 TSPAN32 PIGR WNT5B TMEM154 IGLL5 NFIA STON1-GTF2A1L GIMAP7 APBA1 PCDHA9 AHRR HSD11B2 SIGLEC8 HMGCS2 SRPX PYY ANKRD30BL ENTREP2 DPP10 PAQR7 ROR2 RPH3A CYSLTR1 SHE GPR42 SLC24A4 PTGIR RAPGEF4 PTTG2 ACY3 ENHO PPM1J CDH23 PDK4 SETBP1 MS4A12 BCAM ABCA6 UGT2B17 RFPL4A KCNJ12 FOLR2 HACD4 NUP214 MFSD6L CYP4F22 LRRC31 EBI3 SLC16A9 ADH1C WDR38 CNR1 KCNQ5 TSGA10IP SLC40A1 PPP1R17 GPR15 DENND2A GUCY1A1 OLFM1 CLDN3 CCL4L1 RPL7 HEPACAM2 LAG3 OBP2A MGAT3 EFNB3 VNN2 TSPAN1 BEST4 SULT1A1 SRARP KRTAP4-11 KRTAP13-2 ASB9 RPL26 PRSS57 LPAR6 CD79A TSPAN2 ICAM2 ACSM2A NXPH3 CBY3 TESC FOXD3 NOP53 SLC17A4 INPP4B SELENBP1 LYVE1 CD209 FRAT1 RIPOR2 RBP5 NUGGC LOC102723407 RBP7 WLS SLC16A7 GUCY1B1 DEPTOR DMGDH CBLN2 CTXN2 GUCA2B CYP2E1 PHGR1 SLC9A9 GRIP1 KCNMB4 QPRT LHFPL6 DERL3 CKB MZB1 CERS3 CLEC10A TMEM233 BEST2 DMRTA1 NID1 AMY2A VWA3B SCGB1A1 SCN4B SERPINF1 PID1 RAMP2 OTOP2 ZNF534 LILRA4 APOD RNF157 ZDHHC19 NCAN LTC4S LYPD8 TPPP3 CCER2 ASB5 RPS6 DNASE1L3 TUB NCKAP5 ARHGAP29 OR52N1 ATP2B3 SYTL1 ITM2C MYBPC1 BTNL3 TNFRSF13C GPR171 SLC30A10 HDAC9 DUSP26 C14orf132 ALDH1A1 GATM GPR160 SESN1 RCSD1 NCF1 ALKAL2 USP44 P2RY12 MMP25 LRRTM4 HTR7 PLAAT3 MYCL HOATZ RPS6KA5 NEUROD1 STON2 LILRB5 ZDHHC1 ZBTB16 NRXN1 SCGB3A2 XKR7 SMC1B TMT1A GAPT PTGER2 ARPC4-TTLL3 HSD17B2 SATL1 CD79B KRT24 AFF3 RPS3A GPA33 RSPO4 CD36 SESN3 SLC4A4 PKP2 TAS2R50 FABP1 CDKN1C TMEFF2 RUMY1 ENTPD3 ADORA3 OR10A2 LRP5 CXCL12 ITIH3 MTMR11 RIMS1 CCDC85A SP7 F2RL3 ITGA8 TRAPPC3L NPIPB8 UMODL1 RPS15A MLC1 PLAAT2 ADAMTS12 GCGR ARL14 FZD3 CHP2 TIFAB OGDHL STMN2 TMEM97 TPSAB1 OR6J1 ZG16 SNAP91 NOG NRG2 ADHFE1 CLEC12A GPR20 MYH15 IL2 RPL17 ADAM23 RABGAP1L HEPN1 LGALS2 IPCEF1 CWH43 CEACAM7 FCN1 RASGRP2 DEUP1 ENTPD8 PTGER3 PAOX CLCA4 LTB KCNJ4 JCHAIN C10orf105 GNG7 NCF4 AXL P2RY13 CTAG2 WWP1 WDR49 CD300LG TRIM63 SEC14L5 PLEKHG7 GPBAR1 CD302 EPX CFP PABPN1L UGT2A3 CLEC4F TAT RPGRIP1 KIF17 MAMDC2 CD177 C12orf42 FCER1A SELENOP CHST6 CA4 SLC9A3 CRHBP FLT3 TMEM221 LRRC74B RASGEF1C ETV1 RFPL2 ANXA8 TNFRSF17 INSR HP CLIC2 ASCL4 IFNL1 TMIGD1 SMTNL2 ZNF835 PTGDR2 FGL2 KIRREL3 EPN2 FABP4 METTL27 CA7 MORC1 RPL13A ANKRD65 JAML FOXE3 CLCN4 LIMD2 ASXL3 GPR15LG CX3CR1 FXYD3 AP1S2 CA1 TNFSF11 GNG13 P2RY14 AQP8 HMCN2 RAB6B CLEC9A

Column: mmc4.xls-E-down
Genes (1643): CREM ETV3 UBXN11 NBL1 PHF20 EGR3 COL16A1 CYFIP2 SLC22A17 INPP4B PDE4C TNRC6C ADGRF3 RBBP6 NME9 NBPF12 ACY3 EIF4A1 RGS1 CD55 PLCG1 RPLP1 MGP RIC3 BICDL1 PDGFC MCL1 TBC1D5 CXCL3 DUSP8 ALS2CL EEF2 KLF4 DUSP5 CD99 TMEM200A BCORL1 TSC22D3 PKD2L2 PICK1 CD40LG RASL11A LRP1 ZFAND5 PARP8 RPL3 RFX3 TMIGD2 EPN2 TGIF1 AFF3 KDM3B CDC14B CDKN1C RPS14 AHR TMEM170B EMP3 BIN1 STK17B PER1 HMGB1 VEGFA MBP CELF2 AUTS2 SIRPG FCGRT SPRY1 LDLR ABCA6 PHKA1 CDH23 ZNF566 CSRNP1 KIR2DL4 KLRK1 RPL23A VSIG4 IFNG CYCS OTUD7A TRA2B CDC14A HMGCS1 SH3BGRL RPS17 USP36 GPX1 RAPGEF4 BCAS4 GOLGB1 CD160 HNRNPA2B1 LPAR2 H3-3B SLC41A1 PDE1A PJVK NKTR BSDC1 AMD1 RPS27 P2RY8 P3H3 SPTLC2 PFDN5 PRRC2C SPTLC3 TRAF4 CDC42BPA RRAS2 DGKE UBASH3A KLF10 RPS2 F13A1 TNRC6B LYNX1 ACSM5 STX11 FOSL1 PIM2 NSUN6 MT-CO2 AHNAK PALMD FAM167B A2M AGPAT4 ANKRD36 VPS13C FRMD3 TC2N DES ATF4 STX4 PDE7B ZFC3H1 ZFY CHD1 CDRT4 H4C14 ETF1 EBF1 CEP95 CTH TCF7 CCNL1 ERN1 CD247 RILPL2 CCL4 IRF2BP2 SF3B1 FAM180B WDR74 THRA NACA SYNE3 TNFAIP2 SIGLEC1 MYO9A RELL1 C4orf46 HERC1 KLF13 WASHC4 CDK5R1 HGSNAT ZFP36L1 GLUD1 SNRPN MYLK IFRD1 PRRC2B MBNL1 PSME4 PCF11 MYL9 TMCC1 EIF4G2 ACSL6 MCC VNN2 UTY KIF13B CLEC9A C16orf54 PACS2 RAP2B PXT1 COG5 UVSSA SARAF JOSD1 SRPK3 OGA HPGDS SLC18B1 SCT DISP1 SLC25A44 SDCBP IL18RAP KIDINS220 HID1 IGF1 SYTL2 KPNA5 MT-ND4L RACK1 RPL22 DGKD JUND ANXA1 TRRAP KCTD12 PDE9A ALDH1A3 CLEC2D CDKN2AIP RPL31 MYLIP PRR7 RPL7A RNF150 CD163 PDE7A FAM107A SCNN1D SNX9 LAMB1 CHKA ABL2 TLR5 NIBAN3 NR2F2 POU2F2 NLRP11 GATAD1 PPP1R12B PREPL RFPL4A GATM ARHGEF1 BEX2 CDKN1B NLRP3 SYAP1 SLC38A2 CXCL12 EPS15 PXYLP1 HOXA3 TRPV3 IDI1 SLCO2A1 RPS29 RBMX RPL13 SLC25A6 SELENOK DNM1 CNTRL IFIT2 MX2 PPP1R10 ZC3H12D SCN9A IQGAP2 NEU1 ARHGEF37 HSPB6 FCHSD2 RPS24 ARIH1 RNF125 MS4A4A STAT4 ZNF331 OSGIN1 SLC2A10 CCNI2 IGSF21 MSL1 MAT2A SRSF7 ACTG2 SLC40A1 ZNF335 WDR17 SHMT1 POLR2A RPS23 PTPRN2 MGAT5 PNISR CH25H ETS1 CHADL ARL4A NINL ADGRG6 CITED2 SIT1 ZC4H2 ZNF827 LRCH4 RPL24 SPIDR SNX29 SLC32A1 JUNB NAV2 POU3F1 PABPC1 PRKACB SYNGAP1 FLT3 EIF5 EIF2S3 MXRA7 GABARAPL1 UQCRB RPL6 KLRC3 MIS18BP1 MSR1 DCN DISC1 MYC WASF2 TCAP MEF2C NFKBIB OCIAD2 EIF4B RPS20 GZMH KLRB1 WBP1L NIPBL DNALI1 FOLR2 RALGPS2 SEMA4A TPPP3 HIP1R CRBN IGIP LCN6 FOSL2 EEF1B2 IGFBP5 VPREB3 MED13L NRXN2 ITM2A YTHDC1 C3orf62 AKR1C2 TPT1 ALDH5A1 HSD17B11 SQSTM1 HECTD2 CASP3 NR1D1 OCM VIPR1 TCP11L2 EPB41L2 SPOCK2 DMWD FILIP1L FAM53C ZNF92 HSPA1A CCDC7 DPT KCNA3 TRA2A HMOX1 ZMYM2 NSA2 CSRNP2 ENHO BMP2 SLC25A4 ACRBP KLHL31 KDM5D ZFYVE9 RGPD6 TRIB1 NFKBIA PPY STMN3 ZNF549 ROCK1 TNS2 MT-CO1 AP2A2 TSPYL2 RPL29 RPS21 CHIC1 RPS12 STX16 MLXIPL MPP7 MCTP1 TMSB4X RPS3A FZD8 RPL39 MBNL3 GNG2 FOXP1 IFFO2 KDF1 H2AC18 JMJD1C RTL5 RPL12 PPP1R15A RASA1 RPS25 PNN KLRC1 MT-ND6 KLRD1 CLCN4 NUFIP2 GPRASP1 CST3 MARCKS SDR42E1 MTSS1 VASN MFSD1 PTGER4 CAMK4 ZBP1 PMAIP1 TMEM81 HSP90AB1 C1QTNF7 TSHZ2 DNAI7 NPIPB9 WSB1 FCER2 PROX1 MLF1 SCYL3 THAP2 SPON2 PBXIP1 BFSP2 RSBN1 C2CD4B RPS15 BEX5 TUBB4B GALNT2 ANKRD12 TAF1D NCOR2 MT-ND1 ARGLU1 ZNF529 MXD4 SYNE2 PNRC1 ZRANB2 AQP3 GPR18 RBPMS2 INTS6 CCR4 BGLAP HOXA7 SCN7A DMD RAB11FIP3 SPATA32 SMIM14 NBPF11 ADAMTS6 KIF21A EPB41L4A SRGAP2B PDGFB RBBP8 PLEKHA1 POLR1E EMP1 FOS IER5 MT-ND2 RPL18A EPS8 ARRB2 ZDBF2 FOXJ1 RPS3 SLC6A8 ZBTB4 PHGR1 TPM2 ZNF662 PTMA ZNF703 LETM2 ARC TBC1D9 TAGLN ELL2 RPS16 OGT LTBP1 KLRC4 PRR5 RPL11 KLF6 ATXN7 TMEM243 PIK3R1 EFCAB13 TGFB1 TMEM107 ZNF445 EVL KANSL2 CYTL1 RIPK1 LAX1 TGFBR3 CACNA1D AGAP9 YME1L1 CRIM1 CXCR5 HNRNPH1 PRKCQ LIME1 COL9A2 TP53INP2 MPZL3 ICAM4 INSIG1 CD83 EGR2 CRTAP SUN1 FAT3 SAFB2 PRG2 ANKRD44 COMMD6 BRF1 CDKN1A SCML4 CAMK2B SIPA1L1 CCL4L2 YBX3 SC5D HSPH1 RPL34 ZXDA MT-CO3 FCRL1 RAPH1 CRHBP RPH3AL SMARCA2 TBC1D12 DDX3X RPL21 APPBP2 DNAJB1 GKAP1 NACAD SFPQ SLC49A4 KIF19 HNRNPUL1 SMC5 C10orf67 BTG1 SUGCT SH3BP5 FGFR1 C12orf42 FRMD4B SLC9A9 KLRC2 USP9Y SERINC1 SHC2 RHOB CRYM SHTN1 TANK INPP5D CPM GYPC MAN1A1 AP1S2 ARMH1 ARF6 C6orf62 ZNF551 EPS8L2 REM1 HOOK1 VSTM2L B4GALT1 RPS6 DDX6 KCNK10 RPL26 NUMA1 MID1 DDX3Y ZBTB1 TCIM FNBP1L PKP2 TNFRSF1B MYADM CFD AKAP9 FASLG CDC42EP3 CYP1B1 HOXA10 TMEM88 MICU3 ADAMTS10 KIF3A TAFA2 EIF2AK4 PRX RGL1 SLC37A3 VAMP2 SLC9A1 FAM81A THEMIS ZNF605 MAF PAX5 ASTE1 ITGAM ICOS ARB2A PEAK1 JAK2 CCN1 KLF2 PNRC2 CCL3L3 CRIP3 RSL1D1 ZC3H6 RESF1 INSR SLC22A23 CALM2 SRGN GPR15 GDPD3 CSGALNACT1 EFNB2 ISG20 POLN BLTP1 MAP3K8 UBC COX7A1 ATP1A1 MT-CYB PRKCG C1QA TUT7 STK35 PGAP1 RBKS NBPF14 LEF1 KLRG1 USP53 DNAJB4 TMEM131L PIK3IP1 EZH1 BCL6 PRDM16 MS4A4E SETBP1 DYRK1B LGR6 SLC44A2 ARL5B RPSA CEBPD ATP5F1E DDIT3 CD3D MEPCE CCR7 VMO1 PVRIG ID2 SRSF2 ARHGAP45 MYO15B KANSL1L GNG4 WDR70 RPL35A PCMTD1 AMY2B SYNE1 NASP ANK3 CTSW BACH2 CD2 CD37 CLDN4 CHN2 LBH RGS2 RPS10 TMEM171 GTF2B GZMA RPL30 IL13RA1 PTPN13 ANGEL2 VIPR2 SP4 DHX36 DNMBP ZNF800 CYB5D1 GPR39 CCR9 CXCL16 SLFN11 SAP25 ANK1 DTNA DBNDD1 RNF103 MAFB COX7C ZNF280C MS4A6A MAFF CD8A NUP214 ADH1B LMNA PLEKHG5 ULBP2 BEST4 KLHL15 STARD10 SIRAL2 NUP153 CLEC3B GNG11 STAT3 CIRBP TIGIT ZMAT1 MDM4 LMOD1 POU2AF1 TTC28 GALNT10 LRRC32 GLS BIK CHPT1 TTC14 TCF4 FOSB NOTCH2 SLA2 VPS13B CXCL2 WRN RPL17 TXNIP IKZF3 KCNK12 LONRF3 SRSF5 SH3TC1 NUDT4 CXCR4 MBNL2 NFKB1 HCST CREBBP LGI2 TMEM123 RPL37 ARG2 CREBRF EVI2B STAB1 PARD6G ZC3HAV1 CYP2F1 EIF4A3 PTPN14 GADD45B RPS6KA5 RNASE1 IRS2 DDX17 GRAP2 ARL13B ANKRD6 SRGAP2C ANKRD18A SLC60A1 NCOA2 RPL18 REPS2 EVA1C EPB41L5 VCPKMT RGPD1 IGF1R IFI44L AFF1 PERP HACD2 GAS7 ADD3 JMY PRSS23 ATM PTGER3 LRATD2 ROBO4 MPPED2 SOD1 RPL19 DST KITLG NPIPA5 LRRC56 CCNI SPARCL1 CLIC5 MYH11 CLEC10A ASTN2 LCAT SNX25 CRISPLD1 DNAAF9 USP2 ZNF830 VPS37B CACUL1 EIF4A2 RERE KLHL24 IMMP2L TENT5C PDCD4 CCDC88C CENPC FAM117B RPL27 H2AX PABPC4 C11orf21 TRIB2 PFKFB3 ZEB2 IL18R1 PMF1 FABP4 UBE2D3 MT-ND3 AIFM3 DIPK2A TNFRSF11A MUC6 LRRN4CL SVIP PRNP FBXO3 CTTNBP2 NCALD TRAT1 BAHCC1 CDKL2 TNRC6A CEMIP2 CUL4B SH2D2A GADD45A GLIPR1 HNRNPA1 LY6K FSCN1 PDZD2 CRIP1 H2AC25 PTCH2 ABCC9 PRND PELI2 SYCE1L IL6ST REEP2 AASS MT-ATP8 SMG1 BLNK TP53TG3D HSPA2 SSH2 LIMCH1 ROBO3 FAM222A RPS18 NET1 EXD3 KDM6B RNF128 PSTPIP1 THBS1 HNRNPU FBXL16 CASD1 RHEX WNT10A SNX21 AP3M2 XCL1 SERPINA9 CLEC4E BAZ2A EMB PATJ ZNF484 DZIP3 FHL2 KAT6B JAM3 ARHGAP6 RPLP2 PTX3 GARNL3 UPK3BL1 AQP8 PBX4 ZNF597 APBB1 CD302 RIPOR2 KMT2E ZFP36L2 ZNF773 CTSF KCNAB1 SMAP2 SON DNAJA1 MYO5A SF3A1 OGFRL1 CAVIN2 CBX7 HSPA1B STAG2 REL NXF1 N4BP2L2 SPINK2 PM20D1 CEP85L CAST BTN3A1 ELF1 CHD6 SNX6 FAM53B ZAP70 IQGAP1 GPR162 RC3H1 TIMD4 YPEL5 HEXIM1 MXI1 ZEB1 TTC9 OSBPL10 SGMS1 LY9 RNF157 PLAAT3 DUSP16 LDOC1 BPTF RPS7 RBM39 IGLL5 PRF1 GZMM ARL4C EIF1 RASGEF1B MARCO KLF7 PPP3R1 RBM12 ADAM23 TNFSF8 CSDE1 DRC8 SESN1 CCL3 CD27 CCDC141 NCF4 IL10 MAMDC2 RPL10 CNGA1 STAG1 SRSF6 RPS6KA2 SNRK BMP4 CCL14 TCEA3 EFCAB5 FBLN5 PTAR1 YPEL1 CREBL2 RTP5 RPL37A C12orf57 FTL C7 TTC3 RPL14 RPL32 PHYH ZNF503 SGIP1 SYTL1 MTMR10 CLIC3 ZC3H4 ETV1 TLE5 STON2 RPL27A WHAMM LYVE1 PAN3 FKBP5 RPL13A THRB MISO1 ADGRE5 GATA3 CBLB BRD2 KLF9 SLC25A3 TMX4 STOX2 BBS9 MEIS1 ZBTB44 PGM5 UBA52 TIPARP PABIR3 DTHD1 N4BP2L1 ZNF117 ATF7IP AGTPBP1 FBLN7 ZBTB20 CD28 UBB P2RY10 PPP1R1A AFF4 RGCC TNFRSF25 RPS4Y1 SEC14L2 MTURN HCLS1 FHIT HAUS3 ANKS1A TRIR SELENOP ANKS1B APBA2 TSNARE1 IL10RA AKAP13 SLC35E2B STARD13 LRRC4C BLVRB MT-ATP6 PLEKHG2 NR3C1 YBX1 RPS6KA3 EBI3 FGL2 DAAM1 HDAC9 HERPUD2 CCNT1 KRIT1 ATP1B1 RPL36 DYRK1A ITK EGFL7 KCNK7 RPS11 APPL1 FUS PELI1 CKS2 GPR155 UBE2S CPED1 DUSP14 KIAA1191 ODC1 METTL21A YPEL3 NFE2L2 PDK4 MEF2A AICDA NR4A2 HBB RSRP1 H2AZ1 PLEKHG1 IL1R2 SULT1C4 RAB21 RPL7 TLCD4 RAPGEF6 SKAP1 SLC1A5 GPR34 RLN1 RORA CXCR6 MS4A7 EIF3F SRSF3 PCBP2 DYNLRB2 FAU PAF1 ALDH1A1 CFP MALRD1 RPL10A PREX2 MEF2D ADRA2B MON2 PURA IL2RB P2RY14 SORL1 TUBA4A LTC4S NLRP6 PTPRK PAIP2B ATP5ME CCL11 PLK3 MKNK2 GPR171 USP24 H4C3 ANKRD36C RGS5 DMPK GPR183 SIRT1 NFIA KRABD3 RPLP0 IFT57 RBL2 MS4A1 PTPRE DTX1 PYHIN1 AMZ2 ABLIM1 ARRDC2 RARA CCDC152 BAZ2B INO80B PGGHG EIF3E ITGA1 NBPF26 DIP2C R3HDM2 ZRSR2 CD96 MUC12 PARP15 TSPAN5 PLK2 NCOA3 PHF1 NBPF10 FERMT2 KANK2 RETREG1 ADIRF STAT5B CHD7 CBX4 CHD2 NR4A1 NAP1L1 STK38 JAM2 TCL1A HOPX SYNGR1 TPM1 IER2 ZNF610 MAGI1 ODF2L TOMM7 ZNF548 ZNF620 IPCEF1 FAM177B PYY LRRN3 DYNC1H1 SESN3 HECA SCAF11 C1orf162 GPBP1 ITPKB PTK2 SERTAD2 RPS8 RPL41 ITSN2 CD8B DOCK11 DUSP6 ZNF831 FNBP1 CASK PRR22 CR2 SPON1 ZNF354B NDEL1 HSP90AA1 GNAS PRDM2 DUSP2 NLRP1 CALCOCO2 FGD3 PCM1 JCHAIN PTCH1 DIP2A ZNF250 NRP2 NAALADL2 ARRDC3 NPIPB4 EPC2 OLFM1 EPB41L1 USP34 SRGAP1 L3MBTL4 GLCCI1 TAMALIN MKLN1 MANBA HAPSTR1 ERO1B HOOK2 FGF18 RPL36A MAP4K1 RPL5 WWP1 RPS28 ATF3 NPAS3 ASTL KMT2A P2RX5 QPRT TCF21 CD6 NOP53 DNAH1 RNF19A CCNH ST8SIA1 GFRA2 EEF1G DFFB HSPA8 FOXO1 FBXO10 CTLA4 WWC3 KCNQ1 FBXO2 RIMKLB IQCN SLF1 EGR1 DCHS1 SNX30 RPL28 ZRANB1 SRRM2 ARHGAP5 FAM153A MED29 CNN1 RPL4 H2AC19 WLS PLB1 GPD1L METTL27 MRTFB ZMYND15 CWF19L2 RPL38 CEP290 RPS9 BCLAF1 MAP1A CNRIP1 LAMC2 KLF5 MAP2K5 ZNF844 ATG9B SYCP2 HTR2B DCK TARS3 RASA2 TSPYL1 MT-ND5 SSBP2 NFKBID TEX14 FAM13A PPP2R5C RAB39B TOB2 RPS13 VNN1 PATL2 TUG1 LDLRAD4 IL11RA CRYBB1 BCL11B NLRC3 ZBTB10 FBXO48 HNRNPA0 SERTAD1 FYN RAPGEF5 BIRC3 NCK2 GAMT CXCL8 ASNS RPL35 TCEAL7 FAS CCDC157 ARMC12 FNBP4 RYR1 CA5B ZFP36 BLK PRMT9 CHN1 GDPD1 TRMT1 RGN NFKB2 MTRFR CELF1 PTPRCAP SOBP RPS15A IGFBP3 SIDT1 MAPK8IP3 IER3 JDP2 IL12RB2 ZNF704 RPL8 ELMO1 KL ZNF846 AKNA MCAM FCMR MYO7A GZMB SLC6A16 SH3KBP1 FAM241A ARHGAP12 NR3C2 CD3E GPATCH2L CD3G LCK ZBTB16 STMN1 SMCHD1 KIAA1671 PDE4B TTN TPPP FAXDC2 ZNF608 SAV1 FGD4 GZMK SCN1B EZR NUTM2E ZZEF1 LILRB5 TSPAN32 BAIAP2L1 PDE4D C1QB MRC1 PLTP EEF1A1 SLAIN1 CALCRL TAF7 CD7 NAP1L2 RPS5 ZKSCAN7 FLT3LG ZMYND11 TNFAIP3 DENND4A SLC16A1 PTPN4 RCSD1 CNPY3 KLHDC2 CLEC18A ANKRD28 H3C6 JUN RPS27A VPS36 ERF BTG2 COLEC12 IRAK1BP1 CSF1R FAM229A CD5 LDB2 TP53I11 METRNL LRRC8A ITSN1 DUSP1 RGMA PPP1CB ATP2B1 RBPJ OGDH C5AR1 EEF1D ZNF415 MT-ND4 CCDC88B FOXO3 MEST AAK1 F2RL2 HERPUD1 PRPF38B ARMCX1 SRGAP2 ZFP41 FCRLA ZNF154 RERG FBXO34 KCNJ12 HP1BP3 NYNRIN RPL9 EPOR NFKBIZ MGAT1 C1QC FAR2 RPS19 EPC1 KLF3 TOB1 ADAM33 EEIG1 LIMS2 PRIMA1 TDRP ELF2 TMOD1 NUGGC SH2D1A CHMP1B EIF3L MACROD2 ARHGAP24 HNRNPDL NPHS1 CCNY ARHGAP44 MEF2B CD200R1 BCAS3 FAM43A HLA-E MYBL1 NPIPB5 RAB27B PMFBP1 SGK1 PHLDA1 CYP20A1 VAPA STIM2 CLASP2 TOX RGL3 TMT1A TERF2 SCIN RPL23 GPR161 SMAD3 SLC14A1 CDKL3 SIRT5 PLCH2 HTR6 YJEFN3 BTF3 ZFHX3 REV3L NR1D2 TXK CPNE5 BTN3A3 IL2 TLE4 TSPOAP1 PEBP4 KCNJ5 ARHGEF12 MAL DDX5 F2R IFITM2 GOLGA8B RPL15 NUCLEOLIN RPS4X ZNF395 NEDD9 NR4A3 MIDN TOX2 CCDC181 DEPTOR RABGAP1L BAIAP2 IL32

Column: mmc4.xls-F-DEG
Genes (1679): CCDC107 CD27 ASGR2 RGCC MRPL33 DHX40 FHOD1 PHLDA1 SPP1 YPEL3 ANXA4 FAM229A IQCJ-SCHIP1 HSPA4L GNRH1 IAH1 ACAD8 NNMT IER5L TMTC1 ASGR1 WBP1L MESD ARPC5 RAB3GAP2 RAB13 INTS11 AHSA1 RHOT2 PHACTR1 GPATCH2L MRPL12 ZNF182 FCRL1 LCAT VEGFA GTF2B CHD9 WDR49 STAT6 SRP14 ETV3 ADCY4 MGAT4A FCER1A HSPA1A BSCL2 TMEM231 RBPJ GSS LGALS3 KARS1 C3orf62 CFP ADAMDEC1 ATP2C1 CAPG TMEM147 SF3B5 UFM1 EBNA1BP2 INHBA C11orf98 DNPH1 CTSC RUVBL1 OAS3 LAMTOR5 COPS8 EIF4A3 IGF1R NENF FTL ATP6V1G1 GPNMB SEC61B XRCC1 ZNF155 TRPV2 NME1 GTPBP2 CSDE1 PNPLA1 TRIM68 ZFYVE16 SAT1 MMADHC HK3 DUSP23 TAF1 IRF7 FRY KCNAB2 DHRS3 MRPL20 HLA-E GUCY1B1 IL18RAP AXDND1 TMA7 TPSG1 C1QC GPRASP3 CD82 TLR1 ELL2 RALA HLA-DRB5 HSPA1B NRIP3 UCP2 TICRR SLC25A39 BST2 SMCHD1 DNMT1 IER3 GAL3ST4 SPCS2 PSMD12 SNRPG CTSH RRAS SCAMP2 PPIF CYFIP1 RACK1 LAPTM5 GJC2 RPL35 VCAN ACCS GPR84 MITF SCARB2 CKAP2L UQCC2 USP20 ECHS1 TPM4 IQCE NOPCHAP1 CBFB VAT1 NCEH1 C1orf210 PKN2 LTA4H AMH TKTL1 MAPK7 CKLF GRM8 TCEAL4 TFPT ANKRD13A SH2D6 POLR2L PDE6H ANKH MAP3K13 FAM53A SEM1 C1QB MS4A1 TNFSF13 FERMT3 MYL12B PPARG NDUFB4 ARF4 GM2A TANK CTSB ZNF107 CD59 IFITM1 HLA-DQB1 FMN1 HDAC2 CD44 CELF2 MFSD6L PRDM1 SRSF5 FLT1 CHTF8 OXER1 RNF141 SH3PXD2B AHNAK CEND1 ATP5PF ATP5F1E EMC7 KRT17 SPSB3 LIPE AXL NT5DC1 PLAC9 COTL1 SRSF2 MRPL27 LARP4B NEMF CCL4 ITGA11 ABCA1 RBKS COPRS ANXA5 ABCA6 SOCS6 CIRSR EXPH5 ZNF467 CUTA RBX1 HPGD DUSP5 LONRF1 CD101 ZNF74 SFTPD TMEM170B NUDT14 ADAM15 FEZ1 MRPL41 LIMK1 RER1 NBEAL2 FGFBP3 TMEM9 ANXA2 BCKDHA MAPK11 MAP1S UBL5 CYBA DMBT1 GPX4 CENATAC NBPF15 LITAF PSMD9 HSP90AB1 OXCT1 ARHGAP18 TXNDC17 AQP9 OTUD4 AKAP8 MRPS34 PI4KB OASL CTSA UBE2L5 NR1H3 SGO1 MED30 ARFGEF1 SLC3A2 SMIM3 ZCRB1 AP2A1 NRM IL10RB MRPL18 ATG4C LGALS1 TRAPPC2L ATM ISG15 ADCY3 TFRC CREG1 VAMP2 CARD14 SPRED1 TMEM33 RANBP6 ISOC2 PPT1 CHTOP ARFGAP3 RBP7 TET2 MILR1 GPR174 PSMC2 GAPT SHISA8 ANO8 PIGP IL7R TMED9 SKP2 COX7C FAM20C CELSR3 LPL RPL15 PARK7 IDH3G HOOK1 ARNT IGF2R RASGRP3 ATP1A1 NOP10 CTRC COX6C ASPH NDUFA7 S100A8 MAP4K5 CLEC4A TUBA1B STK11 PABPC1 SIAH2 RANBP1 RNF207 PDIA4 LIMA1 RAB7A IFI30 PLAUR IL18BP COX5B HSPB1 SLC15A3 CKB FLOT1 CCNDBP1 WASHC3 MRPL52 FAM124B SLF1 TIMP2 CNTRL ENHO NME2 RAB7B A2M DOCK9 MMP19 FOSB TOMM7 ZBTB10 OAS1 CCT3 TTC9 JAK2 CD276 TRIB1 EREG UBL3 MEGF9 AP3S1 CHRAC1 PDXK PLSCR2 GIMAP5 MRPS18C CDA PFN1 SPHK1 BANK1 PPP2R3A CADM1 SMIM14 IFI44 CD81 COXFA4 FAHD2B ATP6V1D ST3GAL6 NUPR1 PTMS GPX2 B3GALT6 BCL2A1 CSK ADISSP RASSF2 SH3GLB1 ACP5 ARRDC5 CEBPB ARID5A ARPC3 NDUFA13 DNAJC15 TNFSF14 CD164 IRAK3 HLA-DQA1 MYDGF PIK3CG CCT5 CAMTA1 RHOH LY96 COPZ1 MAN2C1 ROMO1 AIG1 SRGAP2 UQCC5 IL2RG C1orf122 MYH11 CMC1 FMR1 ARID4B LAIR1 ENY2 KIF14 KLF1 RHEB SOD1 CBR1 YWHAZ H2AC19 APOC1 ARHGAP29 JPT1 CD109 GFOD1 CSTB CDKN2D PDLIM7 TAF1C IGSF9 SULF2 FNDC3A METTL26 HSPD1 COX16 CFL1 RPL9 WDR54 AMD1 C11orf21 TKT PIERCE2 FCER1G EID3 BDP1 THAP2 GLA PLEKHA3 TMEM91 KDELR2 SIGLEC6 DUSP6 RHBDF1 ICAM3 AASS CWC15 HMOX2 PLCB3 PHPT1 FDX1 GFRA2 S100A9 TTYH3 SLC38A6 FMNL3 TMEM126A CD79B SNRPE CCR7 SLBP HSP90AA1 GNAO1 RCOR3 HBA2 BCAP31 C1QBP ATP5MC3 HSPA8 ADAR CALCOCO1 MRPS16 POMP SDSL SYNJ2BP SEC13 EXOSC4 FTH1 ARMC2 CRTC2 NMB COX6A1 MRPL16 PDHA1 ANKRD28 RPS26 CLDN4 PTMA SRGAP2C RNF114 LHFPL2 SNRPD2 KCNQ1 ORMDL2 AP1S2 MZT2B DPH3 MRPL2 ATP6V0C TIMCC TGFBR2 DUSP12 SUSD2 SNAP29 IL6R BOLA3 SMIM15 TXN USP32 IL31RA CNTLN CEP44 DES SRGAP2B SNU13 MRPL47 TRMT2B OLFML3 PDCD5 ITGB5 ARLN FAM81A OLFM4 TET1 CLIC1 RAP1GAP QPCT ATP2B1 CD86 NIFK ATG12 MARK2 SPTLC2 CD52 CEP57 POLG SAMD9L ESD DOCK5 KRT18 ABHD13 LILRA2 HAUS2 TPP1 ABHD5 EIF2S1 ITGA5 CHD2 ELOC SCD CYP39A1 PLGRKT CYTIP HNRNPAB RBM8A CACYBP VSIG2 FOS COX5A TNFRSF12A NPAS2 COMMD7 FCGR2A SIK1 CTNND1 NDUFAF3 TPPP3 SAR1B FLVCR2 CCT2 MARCKSL1 CRIP3 LY6E TRIM39 ERICH1 RBM17 HNRNPC CISD1 RAPGEF1 UBE2L3 RAP1GAP2 EIF3F RRP7A TMEM70 ATP5MG CCDC69 CHST11 GLS ECE1 RPL22L1 CALR PMP22 HYAL1 HMGN1 GAS7 SUGT1 CRYBG1 SIDT2 CLDND2 RCVRN CISD3 ZNF91 PRAM1 GK IL22RA2 CCL3 XRCC5 H2AJ HNRNPA3 PPARD MFGE8 MT1F IFI44L VOPP1 DNPEP SLC16A7 DCTN4 ZFAND2A ACVR1B BMP6 BCAT1 THBS1 TPH1 BEST4 RAN BRI3 TMEM230 ITGAX AP2S1 TNS3 LARP4 SULT1A3 DNAJC8 LYVE1 PSMD8 TCN2 CFLAR ZNF543 MRPS21 DUSP15 AGPAT5 MT2A GABBR1 RPL24 PTPN20 HSD3B7 C1orf115 ULK1 LILRB4 MCTS1 DNAJB11 SLCO2B1 BLVRB NHSL2 HAPSTR1 TOP3A SMIM43 CALCRL HSPA9 PSMA2 CCDC186 MND1 ATP5MF PSME1 HEXB NEDD8 SERPINB10 NUAK2 GPRIN3 BLCAP SPEG PKP2 PPP2CB CTSZ MPP7 MSH6 RNASEK LRRK2 SPATS2L RBM28 CTU1 UBE2L6 USP15 ARL6IP1 UPB1 ACSL4 DNM1 FABP1 APOC2 DNAJB1 PGS1 C3AR1 LAMP1 ALCAM RPLP1 SNX8 TFEC AKR1B1 ZDHHC20 CALM1 LRRC20 SSR4 BACC1 GSTO1 NEDD9 EHD4 MYL12A MANF TP53INP2 CHMP1A ANKRA2 GPATCH3 TRAPPC5 NBPF14 FLI1 M6PR UBXN11 AKR1A1 P4HB PSMB6 TWF1 CYC1 PLD3 PGK1 CD5 DNA2 ATP6V0B ESF1 DCXR POLR2A PPP1CA ZGPAT OST4 CASR CHMP5 GUK1 TP63 HMGN2 C19orf53 IMP4 SPNS3 PHF6 E2F6 ATP1B3 CHMP4A ZDHHC1 PID1 ATP6V0E1 ADAM8 HYOU1 NRP2 TXNL4A DRC12 ARHGEF1 LRRIQ3 OPN3 ZNF730 UFL1 ATP6V1B2 SLC24A4 INPP5E PTCH2 PMCH CEACAM4 CAVIN2 LIPA ATP5ME MOB1A LAP3 RARA SASS6 CCL20 PHLDA2 ARMCX3 LILRA5 RPL37A LRIF1 EXD3 KGD4 POU2F2 CYP51A1 KLHL6 SPCS3 VASH1 TNFSF9 CKS2 IFITM3 PNOC HES4 NRP1 HLA-DQA2 CIZ1 FBXL17 EGR3 GNAI2 MPEG1 BHLHE40 GADD45B RPS17 OSTC IFNB1 OAZ1 CXCR3 DBI C14orf119 SYNE3 MAP1LC3B UPP1 SLC11A2 SPPL2A EIF4EBP1 CNPY2 LRP3 SRSF1 FBP1 PIN1 MAN2B1 NDUFS8 CD68 EML4 ELOB ATOH8 MIS18BP1 SIGLEC12 ERCC5 RBCK1 PLOD1 CCDC85C SNAPC1 PARVG CHCHD10 NMNAT1 YWHAQ SLAMF7 MYL6 FIBP PKN1 PSENEN CHPT1 D2HGDH SLC50A1 APOE PCBD1 TPI1 CCDC88C ACADM ACTN1 MPHOSPH10 ATP13A3 TM4SF19 MMP9 SSH2 SYVN1 HTRA1 MLF2 MRPS24 PPP1R17 GPA33 H4C2 FPR3 ABHD12 SH3GL1 ITGAV TMEM200B MRPS6 CTDSP1 IDH1 CLDN7 SMAD7 INF2 C1R ZNF33A DIS3L2 EEF1G ATP5MC1 NAA50 RBMXL1 MAGOHB MFSD12 MTDH TBCCD1 SNRPF COX20 EIF4ENIF1 RCSD1 CAPNS1 NOP53 SNX9 IRAK2 HSBP1L1 TMCO4 SOD2 MRPS7 ATF5 MRPS23 DSE CCDC91 CHCHD2 FYTTD1 RBM47 GBA1 LMCD1 DDX60L PCSK7 CALM3 TMEM59 HSPH1 MRPS14 SCPEP1 MGST3 FBXW5 RBM44 LYSET NLRP1 TOMM5 CDH20 ATP6V0A1 RPF1 ARL8B SEMA6C POLR2J3 SEZ6 PIGR HMGXB3 MCOLN1 FAM53B LGMN PBDC1 MRAS HM13 B3GNT5 SDCBP PREX1 SF3B6 EIF4E SKIL TUBA1C ZNF230 ANKRD53 SLC2A3 GGA3 SSBP2 RASA1 PIBF1 SSBP1 RXRA ACKR3 CRIP1 BOLA2 BCL2L1 CD9 ZNF267 USP14 KRTCAP2 TMED7 LRRC26 GPR42 SIMC1 SCRIB ADAM9 IGSF6 GCHFR EIF1B POLE TBC1D4 P2RX7 LIMS1 ACTG1 STX6 RSRP1 ALPK2 CORO1C GSDME CD55 ZNF22 VIPR1 CCDC74A EMP3 SCO2 ZBTB3 SPDYE16 ATP6V1H CLSTN3 RBL2 MRPL50 RUSC2 GALM HEXA AMPD2 NECTIN2 BCL2 ANKRD34B SSR2 SWI5 CST3 OSR2 SLC30A5 LSM5 CRB2 HSD17B12 CLEC5A MAP2K4 TLE4 FGL2 ALKBH7 MATK ELF1 SDC2 TMCC2 PDIA6 SORL1 MTX2 COX8A MT1E RCAN1 CLEC10A MZT2A REXO2 CCNA2 GIMAP4 PAPOLA TOP1 EAF1 OLR1 P2RY14 PSMA7 RPL38 ATP7A SPRY2 TNS1 GNA13 UBE2S TYROBP IL20 DRAM1 EIF3D SAG PSMB7 SIN3B TMEM35B VSIR CYCS NPM1 CFD FUOM CD209 HBS1L ATF3 KCTD13 TRAF3IP3 HROB RPL28 SMARCD3 FAM117B NDUFB2 CDC42SE1 SUB1 RAB3C GNG2 DYNLT4 ITGA10 LEMD2 HLA-C KRT8 RAB3D NANS MT1G ATXN2L S100A4 RPN2 CISD2 GSPT1 ABRAXAS1 IFI6 SLC16A10 ASAH1 RAD50 NXF3 ILDR1 RAB26 GADD45G DPEP2 PRDX4 TBCE TMEM143 SPINK4 EVA1B NDUFB1 MRC2 TUBB4B IQSEC1 MZF1 PRELID3B COX17 ARL4C SMS S100A10 LST1 SNRPB LAMP2 SRD5A3 ATRAID PRDX1 GAPDH CCDC88B NCK1 ANKHD1 RGL4 CYB5A TIGD4 DAB2 IFITM2 MLXIP DRC8 ABR SARNP SIGLEC10 MX1 RMC1 PSMB1 PRDX2 SLAMF1 RPL36AL METTL23 PLCE1 BCL10 ICE2 GPR31 S100P GPR34 P2RX4 FRZB ERCC8 TRAM1 MYBPH PIK3AP1 TGM2 SETD1A MRPL55 CLEC18A EPS15 NDUFS5 SUGCT PHGR1 FCN1 TOMM40 IFT25 MRPL1 LRP12 NR1D2 RPS19BP1 HPCAL4 PLBD2 C1orf56 NOL12 PCSK4 NME4 CMAS STIP1 CLIC6 WIPI1 TANC2 CCNA1 LMAN2 RGS10 ZNF740 ALOX5AP FAM184A INSR CIB1 PAPSS1 PIERCE1 RCN1 CD69 NYNRIN MCEMP1 RAB5IF SLC25A42 MOB3B CCNL1 OSGEPL1 CDC25A DOCK10 NPC2 LOC102724594 HSPE1 PDS5B VEZT BTF3L4 TBC1D22A APOBR JAML POLDIP2 DPEP3 IK CSF3R TCIM PRELID1 KLHDC8B PLIN2 SNRPA ENTPD8 ERN1 MDH1 TCEAL9 FLYWCH2 ENG KDELR1 DNTTIP2 FABP5 IFITM10 HSPA5 NDUFV2 ISCA2 MS4A4A ADGRL1 ADRB3 ZFTA NDUFB10 PXDC1 PSME2 GPR82 ABAT PKM SH3GLB2 MAP3K3 SGK1 TYK2 CCL2 FCGR1A SOAT1 ACTB MRPL17 REG1A GNB4 MAFF TNFRSF1B CABP1 CEP170 GNG10 CD63 TMEM208 ERP44 NID1 VAMP5 TNFRSF21 GUCA2B PTP4A1 CLEC2B EMC3 PLBD1 NRGN RAB44 RAC1 TSC22D1 RPP21 PTEN FRMD1 RNF144B RFX7 PLA2G7 SNAI1 IFIT1 CYSTM1 RETREG2 SIRPA SERF2 C9orf72 THEMIS2 C18orf32 LILRA6 MRPL57 CCDC150 SCARF1 FUCA1 ACER3 LAMC2 CDHR2 SH3BGRL3 DUSP4 NRBP1 MMP14 PIM3 MAPK8IP3 HACD3 SRA1 ETV5 DMAC2 LAGE3 PSMD1 MTFP1 ZNF394 FAM3C BEND5 COXFA4L3 RPS7 SERTAD1 ATP6AP1 MRPL51 ZSWIM7 RAB36 DBNDD2 MRPL14 FNDC3B ACTR3 HIP1 SRM DENND5B LDHA FNIP2 TMEM175 ZFTRAF1 PPIA ATP6V1C1 NDUFB3 KLHDC3 CELF4 ENO1 GPBAR1 SLC25A19 CCDC175 S100A11 TXNL4B GZMK CMC2 EMC6 LYZ SLC17A5 SELPLG CD53 SQOR RGS1 RTN4 PELI2 LIMD2 ADGRE1 DCAF13 PDE4DIP CLTA SGTA MRPL34 ID2 EVL GUCA2A STOML2 REG4 RPS16 HSP90B1 LYPD2 RASSF1 CREB3L2 COMMD1 CFAP73 YIF1A SDF2L1 MRPS28 H3-3A DND1 TMEM51 TLDC2 ABL2 TMEM43 PLAU JAK1 ZNF281 RPS19 RIPOR2 H3-3B PLEKHO2 ZNF706 CTSL NIT2 ALAS1 DENR NEK6 MSR1 SLAMF9 MUC5B RB1 DDX39B YWHAG VNN1 ZNF81 PODNL1 COX6B1 PIP5K1B CD207 ASH1L PIK3R1 IARS2 SNRPB2 IL1RN FFAR2 TMEM38B CCL18 HAVCR2 NCF1 CCDC149 MAML2 ERRFI1 EDDM13 INSIG1 FYN TRANK1 PDE1B PSMA6 SERPINB9 GIT1 PLXNC1 LAMTOR2 UBE2V1 ZBTB16 MERTK NDUFB8 BAX FNIP1 ATP5F1C DDX24 DNAJA1 ZNF428 MRPL36 SULT1A1 HMGA1 TNFRSF13C LMAN1 RABAC1 AGTPBP1 LDHB FBXW2 NBPF19 PLEKHG2 NPIPB11 HMOX1 TIMM8B VKORC1 PEA15 DHRS7 VEGFB TTC36 NDUFV3 GID8 OTOA RPL26L1 EPM2A SMIM30 ARL1 SBSPON LCP1 CD300E ZSCAN2 TRMT1 CTSD IFT88 COX7B SDC4 TBXAS1 PPIB SMAP2 FAM13B NBPF20 HSPA6 RASSF3 TAB2 CTDSPL CALU MGARP TSPAN1 DRC1 SLAMF8 LUZP1 DCUN1D5 ERGIC1 TSPAN32 IGFLR1 BACH1 HBB FCAR AGAP3 RPL17 PFDN2 TOR1B LOC102724023 IFIH1 TRMT9B TSKS IFI27 PSMC6 FAM24B PLEK BZW2 TCIRG1 UQCR10 DOCK4 SELENOW ATP6V1F STK17B MAP2K1 RNASET2 CCL3L1 FGR ZFAND5 ZBTB20 RWDD1 CAPS MCM3 CCDC167 TPRKB GRK2 SLC1A3 GXYLT2 BZW1 PHF11 ATOX1 DNAJA4 CD99L2 NBPF10 ZYG11A RAB20 RAB32 LGALS3BP SDCCAG8 COL8A1 LSM2 HERC5 EEF1B2 TNIP3 UPK3A RPS6KA1 HSD17B14 DYNLL1 RAB9A APEX1 CLCA1 SLC25A24 RPAIN BAG3 NDUFA8 TNFAIP2 JTB SULT1B1 UBA52 TSHZ3 CBX6 SLC4A7 RHBDD2 VMP1 SKP1 ITGB1 SLC31A1 SLC35B1 FGD3 DUT EIF4A1 PPP1R14B SIGLEC9 PSMB5 TREM2 IFI16 SMIM26 COX7A2 SLC40A1 SNRPD1 CCRL2 HDHD5 ANKS6 TMSB4X FCRL2 HS3ST1 CCL4L2 CHODL PTPN7 DGKD GTF3C6 POLR2I PRKCD SGSM2 ABCA9 DNAJB6 CFDP1 TMT1A SAP18 GNG5 SLC2A11 C15orf61 MRPL35 TWF2 SPATA1 CDK2AP1 B2M TYMP ABCC10 DRAP1 SEC61G SLCO3A1 VCL MMD GABARAP SPDYA TMEM176B NRIP1 SHISA5 ZDHHC12 DUSP10 ALDH2 VPS4B NOSIP CREBBP SUCLG1 PARVA BORCS7 C2CD4A BBLN NUP58 CLEC4E AMDHD2 CLEC3B TXNL1 VNN2 PTGES3 NLRP3 TMOD3 GSN ATP5MJ PLAGL2 PDCD2 C5AR2 OSM PAQR7 SLC9A3 IL3RA ILF3 NCF2 POLN SMCO4 GIGYF1 PTP4A2 RAB11FIP1 CWF19L1 PIP5KL1 ARSG ERAP1 WARS1 CFAP210 SLTM SELENOH NSMCE1 MIF VMA21 H1-2 RRAGD UBB POLR2K ADH5 PSMA3 FMNL2 ADD3 KSR1 CLEC12A YWHAH TRMT112 IFIT3 HNRNPK RPS27L
